Paper: PMC9393146
Source: Rummagene, which extracts columns of genes from supplementary tables. Genes are given as human symbols even where the study used another organism, and not in the table's order.

Column: 424_2022_Article_2707.nxml--Abbreviation
Caption: presentation, but also their genetic predisposition has been revealed for the majority of them [8**2**]  Monogenetic sensory neuropathiesHSAN1AHSN1B, HSAN1BHSAN1CHSN1DHSN1EHSN1FHSAN2AHSAN2BHSAN2CHSAN2DHSAN3HSAN4HSAN5HSAN6HSAN7HSAN8HSAN9CIP–PEPDCMT2BFHM1FHM2FHM3MGR13
Genes (14): ATL1, ATL3, ATP1A2, DNMT1, DST, KCNK18, NGF, PEPD, PRDM12, RAB7A, SCN11A, SCN1A, SCN9A, TECPR2
